Paper: PMC13766128
Gene lists read by software from the paper's tables and supplementary files (Rummagene). Names were converted to human gene symbols, whatever the organism studied; row order is not kept.

Column: v1.xml-Table_1-Class
Genes (10): C12orf57, C2, C3, C4A, C5, C6, C7, C9, PLAC8, SUPT20H
